Gene lists read by software from the paper's tables and supplementary files (Rummagene). Names were converted to human gene symbols, whatever the organism studied; row order is not kept.

Genes (16): KRT14, CD248, GAPDH, SNAI1, ALDH1A1, ITGA6, FAP, CD44, MUC1, MME, THY1, TWIST1, SNAI2, VIM, CD24, PROM1
Column: 43018_2022_337_MOESM6_ESM.xlsx-4c-Unnamed_1

Genes (32): TFF1, ITGA6, MME, KRT19, CD44, CD24, FAP, KRT7, PTPRC, KCNK5, KRT5, KRT10, KRT8, MUC1, SNAI1, AR, SUSD3, ALDH1A1, ACTA2, CISH, KRT18, TWIST1, KRT14, THY1, KRT20, CD248, SNAI2, FHL2, TGFB1, KRT17, PROM1, VIM
Column: 43018_2022_337_MOESM6_ESM.xlsx-4d-Unnamed_1

Genes (33): THY1, CD24, KRT19, VIM, SNAI1, KRT20, PROM1, CD44, AR, SUSD3, KRT17, TGFB1, FAP, KRT8, GAPDH, ITGA6, KRT10, KRT14, PTPRC, CD248, TFF1, FHL2, ALDH1A1, KRT7, KRT18, KRT5, KCNK5, CISH, MUC1, MME, SNAI2, ACTA2, TWIST1
Column: 43018_2022_337_MOESM3_ESM.xlsx-Supp_Table_5-Supplemental_Table_5_Oligonucleotides_used_for_qRTPCR
Caption: We previously reported that breast PDXs recapitulated key tumor characteristics, including metastasis and clinical outcomes**1**  Supplementary Tables 1–7

Paper: PMC8882468
